Paper: PMC12676339
Gene lists read by software from the paper's tables and supplementary files (Rummagene). Names were converted to human gene symbols, whatever the organism studied; row order is not kept.

Column: ao5c04617_si_001.pdf-0-Expressed_proteins
Genes (21): AKT1, CCND1, CD44, ERBB2, GATA3, GCH1, GJA1, IFITM3, ITGA6, ITGB1, MDK, MDM2, NANOG, PCNA, POU5F1, PROM1, SOX2, SREBF1, STAT3, TBX3, VEGFA
